Paper: PMC7877636
Source: Rummagene, which extracts columns of genes from supplementary tables. Genes are given as human symbols even where the study used another organism, and not in the table's order.

Column: pone.0246668.s003.xlsx-network-constrained_ILFS-BRCA
Caption: biomarkers obtained by the above-mentioned feature selection methods for five cancer types in the **S2 Table**  Biomarkers selected for BRCA, COAD, KIRC, LIHC and PRAD.(XLSX)  Click here for additional data file
Genes (100): ALYREF, AQR, BCAS2, BUD31, CCAR1, CD2BP2, CDC40, CDC5L, CHERP, CLP1, CPSF2, CPSF3, CPSF4, CPSF7, CRNKL1, CSTF1, CSTF2, CSTF2T, CSTF3, CTNNBL1, CWC15, CWC22, CWC25, CWC27, DDX23, DDX42, DDX46, DHX15, DHX16, DHX38, DHX9, DNAJC8, EFTUD2, EIF4A3, ELAVL1, ELAVL2, FIP1L1, FUS, GPKOW, GTF2F1, GTF2F2, HNRNPA0, HNRNPA1, HNRNPA2B1, HNRNPC, HNRNPD, HNRNPF, HNRNPH1, HNRNPH2, HNRNPL, HNRNPM, HNRNPR, HNRNPU, HNRNPUL1, HSPA8, ISY1, LSM2, LSM3, LSM4, LSM5, LSM6, LSM7, MAGOH, MAGOHB, NCBP1, NCBP2, NUDT21, PAPOLA, PCBP1, PCBP2, PCF11, POLR2A, POLR2B, POLR2C, POLR2D, POLR2E, POLR2F, POLR2G, POLR2H, POLR2I, POLR2J, POLR2K, POLR2L, PPIE, PRPF19, RBM8A, RNPS1, SNRPE, SNW1, SRSF1, SRSF5, SRSF6, SRSF7, SRSF9, U2AF1L4, U2AF2, UPF3B, WDR33, XAB2, YBX1

Column: pone.0246668.s003.xlsx-network-constrained_ILFS-COAD
Genes (100): ALYREF, AQR, BCAS2, BUD31, CCAR1, CD2BP2, CDC40, CDC5L, CHERP, CLP1, CPSF3, CPSF4, CPSF7, CRNKL1, CSTF1, CSTF2, CSTF3, CTNNBL1, CWC15, CWC22, CWC25, CWC27, DDX23, DDX42, DDX46, DHX15, DHX16, DHX38, DHX9, DNAJC8, EFTUD2, EIF4A3, ELAVL1, FIP1L1, FUS, GPKOW, GTF2F1, GTF2F2, HNRNPA0, HNRNPA1, HNRNPA2B1, HNRNPC, HNRNPD, HNRNPF, HNRNPH1, HNRNPH2, HNRNPL, HNRNPM, HNRNPR, HNRNPU, HNRNPUL1, HSPA8, ISY1, LSM2, LSM4, LSM5, LSM6, LSM7, MAGOH, MAGOHB, NCBP1, NCBP2, NUDT21, PABPN1, PCBP1, PCBP2, PCF11, POLR2B, POLR2C, POLR2D, POLR2E, POLR2F, POLR2G, POLR2H, POLR2I, POLR2J, POLR2K, POLR2L, PPIE, PPIL1, PRPF19, PRPF4, RBM8A, RNPS1, SF3B3, SNRNP70, SNRPB, SNRPD2, SNRPF, SNW1, SRSF1, SRSF6, SRSF7, SRSF9, U2AF1L4, U2AF2, UPF3B, WDR33, XAB2, YBX1

Column: pone.0246668.s003.xlsx-network-constrained_ILFS-KIRC
Genes (100): ALYREF, AQR, BCAS2, BUD31, CCAR1, CD2BP2, CDC40, CDC5L, CHERP, CLP1, CPSF2, CPSF3, CPSF4, CPSF7, CRNKL1, CSTF1, CSTF2T, CSTF3, CTNNBL1, CWC15, CWC22, CWC25, CWC27, DDX23, DDX42, DDX46, DHX15, DHX16, DHX38, DHX9, DNAJC8, EFTUD2, EIF4A3, ELAVL1, ELAVL2, FIP1L1, FUS, GPKOW, GTF2F1, GTF2F2, HNRNPA0, HNRNPA1, HNRNPA2B1, HNRNPC, HNRNPD, HNRNPF, HNRNPH1, HNRNPH2, HNRNPL, HNRNPM, HNRNPR, HNRNPU, HNRNPUL1, HSPA8, ISY1, LSM2, LSM3, LSM4, LSM5, LSM6, LSM7, MAGOH, MAGOHB, NCBP1, NCBP2, NUDT21, NUP107, PABPN1, PAPOLA, PCBP1, PCBP2, PCF11, POLR2A, POLR2B, POLR2C, POLR2D, POLR2E, POLR2F, POLR2G, POLR2H, POLR2I, POLR2J, POLR2K, PPIE, PRPF19, RBM8A, RNPS1, SNRPN, SNW1, SRSF5, SRSF6, SRSF7, SRSF9, U2AF1L4, U2AF2, UBC, UPF3B, WDR33, XAB2, YBX1

Column: pone.0246668.s003.xlsx-network-constrained_ILFS-LIHC
Genes (100): ALYREF, AQR, BUD31, CCAR1, CD2BP2, CDC5L, CHERP, CLP1, CPSF3, CPSF4, CPSF7, CRNKL1, CSTF1, CSTF2, CSTF3, CTNNBL1, CWC15, CWC25, CWC27, DDX23, DDX42, DDX46, DHX15, DHX16, DHX9, DNAJC8, EFTUD2, EIF4A3, ELAVL1, ELAVL2, FIP1L1, FUS, GPKOW, GTF2F1, GTF2F2, HNRNPA0, HNRNPA1, HNRNPA2B1, HNRNPC, HNRNPD, HNRNPF, HNRNPH1, HNRNPH2, HNRNPL, HNRNPM, HNRNPR, HNRNPU, HNRNPUL1, HSPA8, ISY1, LSM2, NCBP1, NCBP2, NUDT21, PCBP1, POLR2A, POLR2B, POLR2C, POLR2D, POLR2E, POLR2G, POLR2H, POLR2I, POLR2J, POLR2K, POLR2L, PPIE, PPIL1, PQBP1, PRCC, PRPF19, PRPF3, PRPF31, PRPF6, PUF60, RBM22, RBMX, RNPS1, SART1, SF3B2, SF3B4, SNRNP200, SNRNP70, SNRPA1, SNRPB, SNRPB2, SNRPD1, SNRPD2, SNRPE, SNW1, SRSF1, SUGP1, SYMPK, TXNL4A, U2AF2, U2SURP, USP39, WDR33, XAB2, YBX1

Column: pone.0246668.s003.xlsx-network-constrained_ILFS-PRAD
Genes (100): ALYREF, AQR, BCAS2, BUD31, CD2BP2, CDC5L, CHERP, CPSF7, CSTF1, CSTF2T, CTNNBL1, CWC15, CWC25, DDX42, DHX15, DHX16, DHX38, DNAJC8, EIF4A3, ELAVL1, ELAVL2, FIP1L1, FUS, GPKOW, GTF2F2, HNRNPA0, HNRNPA1, HNRNPA2B1, HNRNPC, HNRNPF, HNRNPH1, HNRNPH2, HNRNPL, HNRNPM, HNRNPU, HNRNPUL1, HSPA8, ISY1, LSM2, LSM3, LSM5, LSM6, NCBP1, NCBP2, PCBP2, PHF5A, PLRG1, POLR2A, POLR2C, POLR2D, POLR2E, POLR2F, POLR2G, POLR2H, POLR2I, POLR2K, POLR2L, PPIE, PPIH, PPIL1, PQBP1, PRPF19, PRPF3, PRPF31, PRPF4, PRPF40A, PRPF8, PUF60, RBM22, RBMX, RNPS1, SART1, SF3A1, SF3A2, SF3A3, SF3B2, SF3B3, SF3B5, SMNDC1, SNRNP40, SNRPA, SNRPA1, SNRPB, SNRPD1, SNRPF, SNRPG, SRRM1, SRSF1, SRSF11, SRSF3, SRSF5, SRSF7, TXNL4A, U2AF1L4, U2SURP, USP39, WBP4, WDR33, XAB2, YBX1

Column: pone.0246668.s003.xlsx-ILFS-BRCA
Genes (100): ACTR10, ADAM33, ADAMTS5, ADRB2, ANKRD29, ANXA1, APCDD1, AQP1, ARHGAP20, ARHGEF4, BOC, C1QTNF9, CACHD1, CAVIN2, CBX7, CCDC167, CCDC178, CDC14B, CDKN1C, CEP112, CHL1, CLIP4, CORO2B, CYYR1, DMD, DPYSL2, EGFR, EZH1, FAM124A, FAM13A, FAM162B, FAXDC2, FGFR1, FMO2, GIPC2, GNAL, HLF, HOXA3, HOXA4, HOXA5, IL11RA, IL33, ITM2A, JAM2, KANK1, KL, KLHL21, KLHL29, LARP6, LCAT, LDB2, LIMS2, LMOD1, LTBP4, MAB21L1, MACROH2A1, MAMDC2, MATN2, MME, MSRA, NKAPL, NTRK2, NUDT7, PAMR1, PEAR1, PGAP4, PGM5, PLAGL1, PNMA8B, POU6F1, PPM1F, PPP1R12B, PPP1R14A, PRCD, PROS1, RERGL, RGN, RNF150, ROBO3, SCN4B, SH3BGRL2, SLC35A2, SOBP, SPRY2, SRPX, SRSF6, SSTR1, STAT5A, STAT5B, SYN2, TDRD10, TGFBR3, TINAGL1, TMEM220, TMT1A, TNFRSF10D, TPM3, TSHZ2, TSLP, VIT

Column: pone.0246668.s003.xlsx-ILFS-COAD
Genes (100): ACD, AGAP3, AJUBA, AKAP19, ALKBH2, AMPD2, ANAPC7, ANKRD13D, ATIC, BCAR3, BMP5, BRAT1, BYSL, CA2, CDK5, CDKN2B, CMTM8, CPEB3, CUL5, DDX56, DNAAF5, DNAJC28, DPF3, DPM2, EDN3, ENC1, ENOPH1, ENPP6, ENTPD5, ENTR1, EPB41L3, ETFDH, EXOSC5, FARSA, FBLIM1, GATD1, GLTP, GPD1L, GRAMD2B, GTPBP3, GUCA2A, GUCA2B, HAUS5, HHLA2, IL6R, ITM2C, KAT2A, KAT2B, KRT20, LPAR1, LRRC19, METTL1, MIER3, MTHFD1L, MUSK, NONO, NOP16, NOP2, NR3C2, NR5A2, NSUN5, PACC1, PAQR5, PKIB, POLR1C, PPP1R35, PPP2R3A, PRKACB, QTGAL, RUVBL1, SCN9A, SEMA6A, SEMA6D, SETD6, SF3B3, SLC25A23, SLC30A4, SLC4A4, SLC51B, SMPDL3A, SND1, SPPL2A, TEAD4, TEF, TFAP4, TKT, TMEM132A, TMEM161A, TMEM236, TMEM37, TMT1A, TRIM27, TRMT1, TTYH3, UGP2, UGT2A3, VARS1, WDR74, ZER1, ZNF598

Column: pone.0246668.s003.xlsx-ILFS-KIRC
Genes (100): ACOT12, AGBL4, ALDH1A2, ANKRD39, ANO5, ANXA9, AP1M2, APBB1IP, APEH, ARHGEF39, ATP6V1C2, BARX2, BAX, BDH1, BIK, BSPRY, C1orf226, CA10, CA9, CBLC, CCDC181, CHL1, CIMAP1B, CLCNKB, CLDN8, CNTN3, COLGALT1, COXFA4L2, CWH43, CXCR4, DDB2, DHRS11, DUSP15, EFHD1, EGLN3, ERP27, ESRRG, EXOSC5, FAM167A, FAM3B, FOLR3, GABARAPL1, GGT6, GLRX5, GPD1L, HEPACAM2, HLA-B, HSD11B2, HYKK, KCNH3, KCNJ1, KCNJ16, LDHA, LDHB, LHX1, MAN1C1, MAP6, MLKL, MOB3A, MRAP2, MYDGF, OVCH2, OVOL2, P4HB, PAK6, PAQR7, PCCB, PFKFB2, PFKP, PHYHD1, PIK3C2G, PIP5K1B, PLA2G4F, PLCZ1, PLOD3, PRDX4, PRRG2, RFC2, RHBG, RPL23A, RPL38, SAP30, SERPINA5, SFRP1, SIRPA, SIX4, SLC15A2, SLC15A4, SLC25A33, SPAG4, SQOR, SYNE4, TFCP2L1, TMEM140, TNNC1, TPI1, TRADD, TYMP, VAMP5, VIM

Column: pone.0246668.s003.xlsx-ILFS-LIHC
Genes (99): AATF, ABCF2, ADAMTS13, AKIP1, ANGPTL6, ANKRD39, ARFGAP1, ARFRP1, ARPC1A, ATP5MF, B4GALT3, BAP1, BCS1L, BMPER, BRAT1, C14orf93, C4B, CCDC137, CCT3, CDK5, CLEC1B, CLEC4G, COLEC10, COMMD4, COP1, COPS5, COPS6, CPSF3, CPSF4, CRHBP, CRTC2, CXCL14, DAP3, DDX41, DEDD, DHX30, DNAJB6, DYNLRB1, ECM1, EXOSC1, FASTK, FCN2, FIBP, FLAD1, GDF2, GDI1, GPATCH4, HDAC5, HIGD1B, HMBS, HMGXB3, INTS1, IRF3, JMJD4, KRI1, KRTCAP2, LARS1, LCAT, LRRC14, LTAP1, MEA1, MSTO1, MTX1, NPLOC4, NSUN5, OIT3, PBXIP1, PCGF1, PIGU, PPOX, PRCC, PRPF31, PSMB4, PYGO2, RABIF, RCCD1, RECQL5, RHEB, RMND5B, SAC3D1, SART1, SCAMP3, SF3B4, SHC1, SPTAN1, SUGP1, TAF10, THEM5, TIGD6, TIMM50, TMCO1, TMEM115, TMEM120B, TMEM79, UBE2D2, USF1, VPS16, VPS45, VPS72

Column: pone.0246668.s003.xlsx-ILFS-PRAD
Genes (99): ACSF2, ANAPC11, ANKRD35, ANKRD65, ANXA2, AOX1, APOBEC3C, ARRB2, ASPHD1, ATAD3C, B3GNT8, CAPG, CAV2, CBX8, CD40, CDIN1, CDKN1C, CGREF1, CLIC3, CLMB, CTF1, DBNDD2, DMKN, DOK4, EEF1A1, EEF2, EFEMP2, EFNB1, EPCAM, EPHA10, ETNK2, FBL, FBXO17, GJA1, GJB1, GNAI2, GNG4, GSTM4, GSTP1, H2AC25, HAAO, HOXD13, HPN, ID4, IL17RE, INSYN1, KIF3A, L3MBTL4, LRFN1, LRP6, LURAP1, MAPK1, MMP28, P3H3, PCSK6, PGAP4, PINLYP, PLAAT5, PLP2, POLR2I, PPIL1, PRPF40A, PSMA7, PSMB3, PSMD1, PTPN6, PUF60, PYCR1, RAB17, RAB34, RAB38, RAB7B, RAC3, RADX, RAP1GAP, RND2, RPL39L, S100A16, SBK1, SERP2, SIM2, SLC16A5, SLC19A1, SNX7, SOX15, ST6GALNAC4, SUPT16H, TBC1D30, TCEAL2, TCF7L1, TMEM132A, TMTC4, TRIP10, TSPAN13, TUBA4A, UAP1, VSNL1, XPO1, YWHAB

Column: pone.0246668.s003.xlsx-LASSO-BRCA
Genes (99): ABCA10, ADAM12, ADAM33, ADAMTS14, ADAMTS5, ADAMTS6, ADRB2, ASF1B, BGN, BTNL9, BUB1, BUB1B, C1QTNF9, CA4, CACNA1D, CADPS, CAVIN2, CCN4, CCNB1, CCNB2, CD300LG, CDC25C, CDKN3, CENPW, CEP55, CILP2, CKAP2L, COL1A1, COL1A2, COL5A2, COL6A3, CST2, CTHRC1, DLGAP5, DMD, DPEP1, DPP6, DYNC1I1, ECRG4, ERCC6L, F2RL2, FMO2, FN1, GABRD, GLI1, HJURP, HLF, HMMR, HOXA4, HOXA5, HSD17B6, IGSF3, IL17B, INHBA, KDELR3, KIF20A, KIF26B, KIF4A, KLHL13, KLHL29, LAMP5, LRRC38, MATN2, MFAP2, MME, MRAP2, NEK2, NUAK2, NUSAP1, OIP5, OIT3, OTX1, OXTR, PAFAH1B3, PAMR1, PCDH17, PKMYT1, PLK1, PPP1R14A, PTN, PTTG1, RGS4, RTN4RL2, SFRP2, SKA3, SLC22A15, SLC24A2, SPC25, SPRY2, SYN2, SYNM, TESC, TPX2, TRIM59, TSLP, UBE2C, UBE2T, VCAN, ZNF469

Column: pone.0246668.s003.xlsx-LASSO-COAD
Genes (99): AADACL2, ABCA8, ADAMDEC1, ADTRP, AJUBA, AKAP19, ANO5, B3GALT1, BEST4, BMP3, C11orf86, CA1, CA2, CA4, CA7, CADM3, CCNO, CDH3, CDKN2B, CEACAM7, CEMIP, CFAP92, CHP2, CLCA4, CLEC3B, CTNND2, CWH43, DHRS9, DPF3, EDN3, ENPP6, ESM1, ETV4, FABP1, FAM107A, FAM135B, FJX1, GCNT2, GFRA2, GLP2R, GPR15, GPR15LG, GREM2, GRIN2D, GSG1L, GUCA2A, GUCA2B, HHLA2, HPGD, HPSE2, HTR4, KHDRBS2, KRT20, MCIDAS, MDFI, MUSK, MYOC, OTOP2, PADI2, PDE6A, PDX1, PKHD1L1, PKIB, PLEKHN1, RHPN1, RNF152, ROPN1, RXRG, SCARA5, SCGN, SCN9A, SGCG, SIM2, SLC17A4, SLC25A34, SLC26A2, SLC26A3, SLC4A4, SLC51B, SLC7A5, SLCO4A1, SPIB, SPTBN2, STMN2, STMN4, TGFBI, TMEM100, TMEM132A, TMEM236, TMEM37, TMEM72, TMIGD1, TRIB3, TRPM6, UGT1A10, UGT1A8, UGT2A3, VSTM2A, WNT2

Column: pone.0246668.s003.xlsx-LASSO-KIRC
Genes (100): ABLIM3, ACOT12, ACP3, ACSBG2, ACSL6, ACTN3, ADRA1B, ANGPTL4, ANKRD2, ANO7, APLN, APOB, ATP6V1C2, BLK, BNIP3L, C4B, CA10, CA9, CADM4, CAPSL, CASKIN1, CASR, CCDC33, CDCA2, CDKN2A, CFTR, CHL1, CLCNKB, CLDN16, CLDN8, CLXN, COL23A1, COXFA4L2, CRHBP, DCLK1, DMKN, DUSP9, EGLN3, ENPP3, EPB41L4B, ESRP1, F11, FRMD7, GGT6, GNG13, GRHL2, H3C1, HAVCR2, HELT, HMX3, HRG, HS6ST2, HSD11B2, IL33R, INPP5J, IRX2, ITGB3, KCNJ1, KCNJ10, KCTD8, KNG1, LANCL3, LYPD6, MEGF10, MESP1, MYOZ2, NCR3, NLGN3, NOL3, OVCH2, OVOL2, PAK6, PAQR4, PDE1A, PHF21B, PIK3C2G, PLA2G3, PLA2G4F, PLCG2, PLCZ1, PNMA2, PROM2, PRRG2, PSG5, RAB25, RALYL, RASD2, RHCG, S100A2, SERPINA5, SLC16A11, SPHKAP, SUCNR1, TAFA4, TFAP2B, TFCP2L1, TMPRSS4, TNNC1, TRIM67, VEGFA

Column: pone.0246668.s003.xlsx-LASSO-LIHC
Genes (100): ACKR5, ADAMTS13, ALB, ALDH8A1, AMPH, ANGPTL6, APOF, ASPG, AURKB, BCO2, BIRC5, BMP5, BMPER, C20orf144, C9, CACNA1C, CCNB1, CCNB2, CD34, CDCA5, CDH13, CFP, CLEC1B, CLEC4G, CLEC4M, CNDP1, COL4A1, COLEC10, CRHBP, CXCL14, CYP2C8, CYP2C9, CYP39A1, CYP3A43, CYP4A11, CYP4A22, DBH, DIPK2B, DIRAS3, EBF2, EDIL3, ENTREP3, FBP1, FBXO43, FCN2, FCN3, FTCD, FXYD1, GABRD, GDF2, GLI2, GNAO1, GRIN2B, GSTZ1, HEY1, HIGD1B, HMMR, JRK, KCNN2, KIF20A, LCAT, LPA, LRRN3, MARCO, MOGAT2, MT1F, MXD3, NAT2, NDST3, NOX4, NTF3, OLFML2A, OLFML2B, PBLD, PCK1, PGLYRP2, PHACTR3, PLAC8, PRC1, RASL12, RD3L, RDH16, RECQL4, RTP1, SCN4A, SHBG, SKAP1, SLC22A1, SLCO1C1, SPARC, STAB2, TDO2, THEM5, THY1, TNFRSF4, TRPC6, TTC36, TTR, UBE2T, UROC1

Column: pone.0246668.s003.xlsx-LASSO-PRAD
Genes (99): AKAP19, ALDH3A1, AMACR, AMIGO2, APOBEC3C, APOF, ARHGEF26, ASPHD1, AURKB, B3GAT1, C2, C2orf72, C4A, CAPZA3, CCDC110, CCN6, CDC20, CDH17, CECR2, CENPN, CERS1, CGREF1, CMTM5, COLEC12, CPA1, CPA6, CTNNA2, CYP11A1, DAB1, DLL3, DLX1, DLX2, DPT, EPHA10, EVPLL, FCGR1A, FEV, FOXA2, FRMPD3, GMDS, GNG13, GOLM1, GPR85, GSDMA, GSTP1, H3C1, H3C15, H4C1, HOXB2, HOXC6, HOXD13, HPN, HSP90AA1, HSPA1B, HSPB1, ID4, IER5, INSC, ISL2, KCNJ15, KLHL35, LGR6, LY6G6D, MATK, MMP26, NCKAP5, NETO2, NKX2-3, NLRP12, OR51E2, PCP4L1, PCSK6, PDLIM5, PIK3C2G, POMC, POU5F1B, PWP2, QPRT, RAB19, REPS2, RND2, RNF128, RPL39, S100A6, SERPINB5, SH3GL3, SIM2, SLC14A1, SLC16A5, SMPDL3B, SNCG, SPMIP5, TCEAL2, TMPRSS12, TNNI3K, TUBB4A, VSNL1, ZIC2, ZNF488

Column: pone.0246668.s003.xlsx-mRMR-BRCA
Genes (99): ACTG2, ADAM33, ADCYAP1R1, AGR3, AJM1, AKR1C3, ALDH1A2, AMOTL2, ANKRD29, APCDD1, ARHGEF4, ASB1, BCL9, BRIP1, BST2, CAPZA1, CAVIN2, CBX7, CCDC178, CCL16, CERS2, CX3CL1, CYP7A1, DEGS2, DNAJB4, DNASE1L3, DPYSL2, EGR1, ELANE, ERCC6L, EZH1, FAM107A, FAXDC2, FMO2, FN1, FOSB, FSIP1, GABRD, GK, GNAL, GRIA4, GRM8, GTF2IRD1, H4C9, HAS3, HOXC10, IL11RA, IQSEC3, JUN, KDELR3, KIF18A, KIF4B, KLHL21, LAMP5, LIFR, MGARP, MMP27, MSRA, NKAPL, NREP, NTF4, NUAK2, NUDT7, NYAP1, OR5K2, P4HA3, PAMR1, PAPPA2, PCDH17, PDGFD, PGAP4, PIERCE1, PLK1, POU6F1, PPL, PTN, RAPGEF3, RGCC, RIPK4, RSPO3, SBK1, SCN3A, SCN5A, SH3BGRL2, SLC44A4, SMIM22, SMYD1, SRPX, SYNM, TEF, TGFBR3, TINAGL1, TMT1A, TPO, TSACC, TSLP, UNC5B, VOPP1, ZNF668

Column: pone.0246668.s003.xlsx-mRMR-COAD
Genes (100): ACAA2, ACADS, ACAT1, AGAP3, ALKBH2, ANO5, ARRB1, ASXL3, AUNIP, B3GALT4, BCAR3, BDKRB1, BHLHE40, BMP3, C10orf105, C1QTNF2, C1orf159, CAMK4, CAPG, CCL14, CCL15, CDC34, CDCA3, CDH3, CDKL1, CES2, CFAP45, CITED2, CLCN4, CPEB3, CRHBP, CSNK2A1, CTNND2, CWH43, DDX11, DDX31, DNAH14, DNAJC28, DUSP14, EFNA5, ENDOD1, EPB41L3, FBLIM1, GFRA2, GNG7, GPT, GRIA3, GRINA, GTF2A1, GTF2H4, HPSE2, HTR7, ISY1, ITM2C, KCNG3, KLHL34, LANCL3, LDHD, LRRN2, MOCS1, MXD3, NIP7, PGM1, PHGR1, PIK3R2, POLR2C, PRPF19, RDH5, RMDN2, RPL12, RRP12, RRS1, SEMA6A, SHC1, SIPA1L2, SLC25A20, SLC25A23, SLC38A7, SLC8A3, SNAI1, SNX24, SOSTDC1, SPMIP4, SPRY4, SRCIN1, ST3GAL2, TBC1D24, TBL2, TCF21, TLR7, TMEM132A, TMEM72, TMT1A, TP53INP2, TRMT112, TSPAN7, UGDH, VWC2, WDR7, ZNF121

Column: pone.0246668.s003.xlsx-mRMR-KIRC
Genes (100): AEN, AK5, ALDOC, APOBEC3C, ARHGEF39, ARRB2, ASPHD1, ATP6V0E2, BDH1, BTN3A2, CA9, CAPN13, CCND1, CD200, CD5, CDH20, CFAP46, CFAP61, CGNL1, CORO2B, CSPG4, CTNNAL1, DDB2, DNAH11, DOK3, ENO2, FDXR, FOXN4, GAL3ST1, GLRX5, GPR155, GRAMD4, H2BC15, HS3ST3B1, HYKK, KCNJ16, KDF1, KRABD3, LRRC17, LZTS1, MAP6, MATK, MSX1, MYEOV, MYH14, MYO3A, NAP1L2, NAP1L3, NCF1, NDRG1, NETO2, NGF, NOL3, NOP16, OLFML2A, OSCAR, P2RX7, PAQR7, PARVB, PBX1, PDLIM1, PHGDH, PLEKHN1, PNP, PPP1R3G, PRELID2, PRR16, PTGFR, PTGR1, QRFPR, RAC3, RASAL3, RIC3, RIMBP3C, RIMKLA, RNASET2, SEMA6A, SFXN5, SHMT2, SLC16A1, SLC17A4, SLC1A4, SLC29A4, SLC9A9, SLFN13, ST3GAL6, STAMBPL1, SYNM, TAFA1, TIPE2, TMEM86A, TNFSF9, TPP1, VCAM1, VWA7, ZNF320, ZNF395, ZNF581, ZNF582, ZSCAN1

Column: pone.0246668.s003.xlsx-mRMR-LIHC
Genes (100): ABCB8, ACKR5, ADRA1A, AGAP3, ALG1, ALG3, ALG8, ALKBH6, ANGEL2, ANGPTL6, APOF, ASPG, C20orf144, C9, CD1D, CD99L2, CNPY2, COLEC10, CTU1, CXCL12, CYP2C8, CYP2C9, CYP39A1, DIPK2B, DNAAF10, DUS1L, ECM1, EFNA4, ERCC1, ERGIC3, FBP1, FXYD1, GABRD, GASK1B, GNAO1, GPHRA, GSPT2, GSTZ1, H2AZ2, HIGD1B, HRAS, HSD17B13, KAT2A, KCNN2, LCAT, MARK4, MEF2D, MEGF8, MEN1, MEPCE, MESP1, METTL25B, MKRN3, MOGAT2, NAT2, NDST2, NME1, NOP2, PBLD, PGLYRP2, PIGM, PLA2G4C, PMF1-BGLAP, PODXL, POLR1G, PPM1F, PSMC3, PSMD4, PUF60, RASL12, RIMOC1, RMND5B, RNPC3, RRM2B, SACK1H, SDHC, SHBG, SLC25A47, SLC38A7, SMG5, SNRPE, SOX18, SRA1, THEM5, THRA, TMEM79, TTC36, TWF2, UBC, UGT2B7, UQCRHL, UROC1, ZBED8L, ZC3H3, ZC3H8, ZNF3, ZNF324, ZNF48, ZNF572, ZNF740

Column: pone.0246668.s003.xlsx-mRMR-PRAD
Genes (98): AMACR, APOF, ARHGEF26, ARMCX1, B3GAT1, C2orf72, CALML3, CAPN6, CAPZA3, CBX8, CCN6, CDKN1C, CENPN, CHP2, CLEC9A, COLEC12, CPA1, CPA6, CPLX1, CRTAC1, DBNDD1, DLL3, DPF1, DPT, DUOXA1, DYNC1H1, ENTPD5, EPHA10, ERBB3, ETNK2, EVPLL, EVX2, FAM178B, FBXW10, FEV, GALNT9, GBP6, GJB5, GOLGA2, GSDMA, GSTM3, HFE, HIPK2, HPN, ID4, IER5, IFI27L2, IL17RE, INSC, ISL2, JDP2, KANK4, KAT2A, KCNJ11, KCNQ5, LGR6, LRFN1, LRIG1, MANEAL, MATK, NALF2, NETO2, NGF, NKX2-3, NLRP12, OR51E2, PHYHIP, PIK3C2G, PLA2G2C, PLAAT5, PLCB4, POLR2H, PPP1R9A, RAB17, RAB7B, RAC3, RIMKLA, RPL23, RPL37, RPL39L, RSPH14, RTN4RL2, S100A14, SH3GL3, SH3RF1, SLC2A5, SNAI2, SOX7, SPMIP5, SRRM3, SYNJ2, TBC1D30, TMIE, TSACC, UAP1, WNT10B, ZNF157, ZNF850

Column: pone.0246668.s003.xlsx-PLS-DA-BRCA
Genes (100): ABCA10, ADAM33, ADAMTS5, ADCY4, ADRB2, ANKRD29, ANXA1, APCDD1, ASB1, BOC, C8orf88, CACHD1, CAPN11, CAVIN2, CBX7, CDC14B, CDKN1C, CEP112, CLIP4, CORO2B, CRIM1, CYRIA, CYYR1, DMD, DPYSL2, EZH1, FAM124A, FAM13A, FMO2, GABARAPL1, GIPC2, GNAL, HLF, HOXA3, HOXA4, HOXA5, HOXA6, HSPB2, IL11RA, IL33, ITM2A, JAM2, KANK1, KL, KLHL21, KLHL29, LCAT, LDB2, LHFPL6, LIFR, LIMS2, LMOD1, MATN2, MICU3, MME, MSRA, NDN, NFIB, NKAPL, NR3C1, NR3C2, PAMR1, PCDH17, PDE2A, PEAR1, PGAP4, PLAGL1, PLSCR4, PNMA8B, POU6F1, PPM1F, PPP1R14A, PRCD, PRNP, PROS1, RAPGEF3, RBMS3, ROBO3, SCN4B, SH3BGRL2, SOBP, SPRY2, SRPX, SSTR1, STAT5B, SYN2, SYNM, SYNPO2, TCEAL7, TDRD10, TGFBR2, TGFBR3, TINAGL1, TMEM220, TMT1A, TMTC1, TSHZ2, TSLP, TTC28, USP44

Column: pone.0246668.s003.xlsx-PLS-DA-COAD
Genes (100): ABCA8, ACTR3B, AGAP3, AJUBA, AKAP19, ALKBH2, ANAPC7, ANO5, BCAR3, BMP5, BRAT1, BYSL, CA2, CCT3, CDH3, CFAP92, CHP2, CIPC, CITED2, CLEC3B, CPEB3, CTNND2, CWH43, DDX56, DNAJC28, DPF3, DUSP14, EDN3, ENC1, ENOPH1, ENPP6, ENTPD5, ENTR1, EPB41L3, ETFDH, EXOSC2, FARSA, FBLIM1, GCNT2, GLTP, GNG7, GPD1L, GRAMD2B, GTPBP4, HAUS5, HHLA2, HPSE2, HSD11B2, IL6R, ITM2C, KAT2A, KIAA0513, KIAA1549, LPAR1, LRRC19, METTL1, MOB3B, MTHFD1L, MUSK, NLE1, NOP16, NOP2, NR2C2AP, NR3C2, NR5A2, NSUN5, P2RY1, PKIB, PLCE1, POLR1C, PPP2R3A, PRKACB, PTPN21, RMDN2, RRP12, RRP9, RTKN, SCARA5, SCN9A, SEMA6A, SETD6, SLC25A23, SLC2A13, SLC4A4, SPINDOC, SPPL2A, SULT1B1, TEAD4, TMEM132A, TMEM236, TMT1A, TRIM27, TSPAN7, UGP2, UGT1A10, URB2, WDR7, WDR74, ZC3HAV1L, ZER1

Column: pone.0246668.s003.xlsx-PLS-DA-KIRC
Genes (100): ACOT12, ACSL6, AGBL4, ALDH1A2, ANXA4, ANXA9, AP1M2, APBB1IP, APEH, ARHGEF39, BARX2, BDH1, BSPRY, C1QTNF6, CA10, CA9, CAND2, CCDC181, CDK18, CFAP61, CGNL1, CHL1, CNTN3, COLGALT1, CORO2B, COXFA4L2, CTNNAL1, DDB2, DHRS11, DNASE1L3, EFHD1, EGLN3, EPB41L4B, ERBB4, ESRRG, FBXO17, FDXR, GGT6, GLRX5, GPD1L, GRIK5, HSD11B2, HSPB8, HYKK, IRF6, KCNH3, KCNJ10, KCNJ16, KCTD8, KRABD3, LDHA, LDHB, MAP6, MLKL, NOL3, NOS1AP, NRK, OVCH2, OVOL2, PAK6, PAQR7, PCCB, PCGF1, PDLIM1, PFKFB2, PFKP, PHF21B, PHYHD1, PIK3C2G, PIP5K1B, PLA2G4F, PLCZ1, PRDX4, PROM2, PRRG2, PSMB8, RALGPS1, RFC2, SELENBP1, SERPINA5, SFXN5, SGK2, SHMT2, SIRPA, SIX4, SLC15A2, SLC25A33, SLC2A12, SQOR, STX4, SYNE4, TCF21, TFAP2A, TFCP2L1, TNNC1, TRADD, VIM, VWA7, WSCD2, ZNF395

Column: pone.0246668.s003.xlsx-PLS-DA-LIHC
Genes (100): AADAT, ACKR5, ADAMTS13, ADCK5, ANGPTL6, APOF, ASPG, ATP5MF, BCO2, BMP5, BMPER, C1orf74, CAPN11, CCBE1, CD1D, CD5L, CFP, CLEC1B, CLEC4G, CLEC4M, COLEC10, COMMD4, COMMD5, CRHBP, CXCL12, CXCL14, CYP2C8, CYP2C9, DAPK2, DBH, EBF3, ECM1, ELAVL2, EMCN, EOLA2, EXOC3L1, FCGR2B, FCGR3A, FCN2, FCN3, FLAD1, GDF2, GJA1, GLI4, GNAO1, GPAA1, GRIN2B, GSDMD, GSTZ1, HIGD1B, HOXD3, KRTCAP2, LCAT, LIFR, LPA, LRRN3, MAP2K1, MAPK11, MARCO, METTL25B, MIEN1, MOGAT2, MRPL24, NAT2, NDST3, NDUFS2, NDUFS6, NENF, NTF3, OIT3, PFDN2, PHACTR3, PHKG1, PLAC8, PMVK, POLR2L, PPFIA3, PSMB3, PSMB4, RBP7, RBPMS2, RD3L, ROMO1, RTP1, SCN4A, SCN4B, SHARPIN, SHBG, SKAP1, SLC45A1, SOX18, SRA1, STAB2, TAF10, TDO2, THEM5, UQCRB, VAMP1, VWF, ZHX1-C8orf76

Column: pone.0246668.s003.xlsx-PLS-DA-PRAD
Genes (100): ACSF2, ALDH3A1, AMACR, AMT, ANKRD35, ANXA2, AOX1, APOBEC3C, APOF, ASPHD1, ATAD3C, BCL11A, BEND5, CAPG, CAV2, CD40, CDKN1C, CGREF1, CLIC3, CLMB, CPA6, CTF1, DLL3, DMKN, DOK4, EEF2, EFEMP2, EFNB1, EFS, EPHA10, ETNK2, FBXO17, GATM, GJA1, GNAI2, GSTM2, GSTM4, GSTP1, H2AC25, HAAO, HFE, HOXD13, HPN, ID4, IFI27L2, IL17RE, L3MBTL4, LGALS3, LRFN1, LRIG1, LURAP1, MATK, MEIS2, NALF2, NKX2-3, NTF4, P3H3, PCSK6, PDLIM1, PDPN, PGAP4, PINLYP, PLP2, PYCR1, QPRT, RAB17, RAB34, RAB7B, RAC3, RADX, REPS2, RND2, RNF128, ROR2, RPL39L, S100A16, S100A6, SBK1, SERP2, SIM2, SLC14A1, SLC16A5, SLC19A1, SLC52A1, SMPDL3B, SNX7, SOX15, ST6GALNAC2, ST6GALNAC4, TBC1D30, TCEAL2, TCF7L1, TMPRSS12, TMTC4, TP63, TRIP10, TUBA4A, UAP1, VSNL1, ZNF488

Column: pone.0246668.s003.xlsx-ReliefF-BRCA
Genes (99): ADAM12, ADAMTS14, AK5, BCL2L10, BGN, C1QTNF6, C6orf58, CADPS, CAPN11, CCDC8, CDH12, CDH4, CMTM5, COL1A1, COL1A2, COL5A1, COL5A2, COL6A3, CRNKL1, CSRP1, CST2, CTHRC1, DLK2, DPEP1, EDN3, ENTREP1, ETNK2, F2R, F2RL2, FAP, FOXA2, FOXS1, FXYD2, GLI1, GLI2, GRIA4, HMGCLL1, HOXA2, HPSE2, ICAM5, IL17B, KCNMB1, KIF26B, KLHL13, KLK7, KRT74, KRT83, LAMP5, LEF1, LRRC38, MATN2, MFAP2, MME, MMP3, MOXD1, MXRA5, NGFR, NKAPL, NREP, NRG1, NRG2, NTF4, OLFML2B, OSTN, OXTR, P4HA3, PCDH17, PDGFRB, PINLYP, POLR2F, POSTN, POU2AF3, PTN, PTPRZ1, RAX2, RBCK1, RGS4, RNF39, RPL21, SERPINB5, SFRP1, SFRP2, SLC24A2, SNRPB2, SOX12, SYNM, TCEAL5, TESC, TGFB3, TMEM71, TRIB3, TRIM29, TRNP1, TSLP, VCAN, VSNL1, WIF1, ZNF469, ZPBP

Column: pone.0246668.s003.xlsx-ReliefF-COAD
Genes (99): ACSM5, AKAP19, ALKBH2, BDKRB1, BFSP1, C1orf210, CALM3, CCL23, CCNB1IP1, CCT2, CCT4, CD44, CDK1, CDK7, CEP57, CFAP92, CPNE8, CRHBP, CSNK2A2, CTSG, CYP27B1, CYSLTR1, DCTN4, DNASE1L3, DUS4L, EBPL, EIF2S3, ELANE, ENC1, ENHO, FERMT1, FUT1, FXYD1, GABARAP, GCSAML, GLIPR2, GLTP, GNG8, GPR15LG, GSTM5, GTF2E2, HDAC2, HNRNPA1, IL2, IMPDH2, ITM2C, KCTD12, KICS2, KRT222, LILRB5, LMO2, MAGOHB, MAP3K14, MOBP, MSX2, MT1M, MT2A, NAP1L1, NEBL, NTAQ1, NUP133, NUP37, NUP43, PDCD2L, PDCD5, PID1, PIK3R2, PKIB, PLAC9, PPA1, PRKAB1, PSMB1, PSMC4, PSMD8, PTN, RAB1B, RBMX, REPS1, RHEX, RHOBTB1, RPL35A, RPL36A, RPS3, RPS4X, S100A11, SLC12A2, SLC22A3, STMN2, SUV39H2, SYP, TCF21, TIMM50, TMEM72, TRIM59, TXNRD3, UBE3D, ZG16, ZNF239, ZNF485

Column: pone.0246668.s003.xlsx-ReliefF-KIRC
Genes (100): ABLIM3, ACSBG2, ACSL6, ADRA1B, AFF2, ALDH1A2, ANO7, APOB, APOL6, ARSL, BCKDK, BIN1, BNIP3L, CASKIN1, CD70, CFTR, CLASP1, CMTM3, COPS8, CPNE2, CSNK1A1, CSNK2A1, CSTF1, CTNNA2, CYB5R3, DCLK1, DMKN, DOCK10, ETNK2, FBXO21, FBXO30, FGFR1, GAB2, GABARAPL1, GLOD5, GNAS, GNAZ, GNGT1, HAUS7, HELT, IDO1, IL12B, INSIG2, IRS1, ITGA6, ITGB3, ITSN1, KIT, KLRD1, KNTC1, LANCL3, LIM2, MAP7D3, MISP, MOB3A, MYH14, MYORG, NCOA2, NCR3, NPM2, NUP50, OVCH2, PCDHGC3, PDE1A, PHKA2, PLA1A, PLCG2, PLXNA3, PNMA2, PPP2CB, PROS1, RAB39A, RAB8A, RAC3, RASD2, RBBP7, RPS26, SDC1, SH2B2, SKIDA1, SLC16A11, SLC25A43, SLC2A5, SLC6A8, SLITRK1, SOWAHA, STMN3, STRA8, SULF2, SUMO3, SYN2, SYNPO, TBL1X, TFPI, TMEM200B, TMEM45A, TMIGD2, TRIP12, VKORC1, VWF

Column: pone.0246668.s003.xlsx-ReliefF-LIHC
Genes (100): AADAT, ACKR5, ADAMTS13, AFM, ALDH8A1, ANGPTL6, APOF, ASPG, ATP5MF, BCO2, BMP5, BMPER, CAPN11, CCBE1, CCDC107, CD1D, CFP, CHRM2, CLEC1B, CLEC4G, COL6A6, COLEC10, COMMD4, CRHBP, CTSA, CXCL12, CXCL14, CYP2C8, CYP2C9, CYP39A1, DBH, DIPK2B, DNASE1L3, ECM1, FASTK, FBXO2, FCGR2B, FCN2, FCN3, FXYD1, GDF2, GLI4, GNA14, GPM6A, GSTZ1, HIGD2A, HLA-A, HSD17B13, ISG15, ITGA9, KRTCAP2, LAMTOR4, LCAT, LIFR, LMAN2, LRAT, LRRC14, LRRN3, MAPK11, MARCO, MESP1, MIEN1, MOGAT2, NAA10, NAT2, NDST3, NDUFA1, NDUFS6, NENF, NGFR, NPY1R, NTF3, OIT3, PDGFRA, PFDN2, PHACTR3, PLAC8, POLR2L, PPFIA3, RBP7, RD3L, ROMO1, SCN4A, SERPINA11, SH3GL2, SHBG, SKAP1, SLC22A1, SLC25A47, SOX18, STAB2, TAF10, TDO2, THEM5, THY1, TTC36, UGT2B7, USF1, VIPR1, ZHX1-C8orf76

Column: pone.0246668.s003.xlsx-ReliefF-PRAD
Genes (99): ACSF2, ALDH3A1, AMACR, AMT, ANXA2, APOBEC3C, APOF, ASPHD1, ATAD3C, AVPI1, B3GAT1, BCL11A, CAPG, CDH17, CDKN1C, CERS1, CGREF1, CLIC3, CLMB, COLEC12, CPA1, CPA6, CSTA, CTF1, DDOST, DLK2, DLL3, DLX1, DLX2, DMKN, DUOXA1, EEF2, EPCAM, EPHA10, ETNK2, F2, FEV, GALNT7, GJB1, GJB5, GMDS, GSTP1, H2AC25, H3C1, HFE, HOXC6, HPN, HSPA1B, ID4, IL17RE, KRT5, LRIG1, LURAP1, MARCKSL1, MATK, MMP26, NEK5, NKX2-3, NLRP12, NTF4, NUP210, PCP4L1, PCSK6, PDLIM5, PGAP4, PLCB4, PODXL2, PPP1R14B, PRODH, PYCR1, RAB17, RAB7B, RAP1GAP, REPS2, RNF128, S100A16, SIM2, SKA1, SLC14A1, SLC16A5, SLC19A1, SLC43A1, SLC52A1, SMKR1, SMPDL3B, SNRPA, SOX15, ST6GALNAC2, STX19, TBC1D30, TMEM132A, TMPRSS12, TP63, TRIM29, TUBA4A, VAV2, VSNL1, WNT3A, ZNF488
